Paper: PMC8285487
Source: Rummagene, which extracts columns of genes from supplementary tables. Genes are given as human symbols even where the study used another organism, and not in the table's order.

Column: 41598_2021_Article_92275.nxml--Gene_Symbol
Caption: overall lung cancer risk at nominal significance (p < 0.05), as shown in (Table **2**)  A comprehensive list of meta-analysis results showing the overall association of the variants with lung cancer, with crude odds ratio (OR), 95% Confidence Interval (CI), pFDR, Benjamini-Höchberg False Discovery Rate (FDR) corrected p-value, Heterogeneity indices H2, I2. Both the Genetic model and model used for meta-analysis are also mentionedComparison(A) Dominant ModelGSTP1RandomTP53CYP1A1ERCC2DKK3XRCC1DKK2AXIN 2(B) Recessive ModelGSTT1GSTM1(C) Additive Model
Genes (9): CYP1A1, DKK2, DKK3, ERCC2, GSTM1, GSTP1, GSTT1, TP53, XRCC1
